Paper: PMC10104878 (part 2 of 99)
Source: Rummagene, which extracts columns of genes from supplementary tables. Genes are given as human symbols even where the study used another organism, and not in the table's order.

Column: 41419_2023_5788_MOESM3_ESM.txt--Unnamed_5
Caption: on five independent GBM expression datasets for all the human TFs [33] (Supplementary Table **S2**)  Supplementary Table S2
Genes (949): TJP3 CHD7 GTPBP3 NAA16 OSTM1 SFMBT1 CTU1 TREH CRTAP AQP11 ARF1 CCDC97 NUP133 SLC26A4 C1QL1 CCR5 SLC17A9 CREBBP GADD45B MTSS2 ELF1 ALG9 SOX1 SLC25A37 ATP4A NKAIN4 LILRA4 CPEB2 AHDC1 RBMX GNLY PAX3 WAS TAF1 ADAR RFXAP RALGAPA2 BRWD3 ACVRL1 ESPL1 TXNRD1 CSNK1E AQP12B ALDH1A2 ID4 HTRA1 SLC13A3 BFSP2 TCF12 ANXA2 BRMS1L FCGR2A DYNC1LI2 AURKB HLA-A LFNG ZNF777 EN1 PRKCH KDELR2 CLDN16 MST1 ST8SIA2 SARDH CHAC2 CXCL13 BBOX1 ATAD2B NDUFS4 TRIM38 PDE11A HOXA1 AKTIP CSPG5 ZNF211 DZIP1 OR1A1 UTP25 HOXA9 VIPR2 ALDOC LRP8 CABLES2 TYMS ARHGEF12 ARC GGT1 TAF4 FAM120C CELF1 KANSL2 AMY2B TRIM48 TCP1 MALT1 CRNKL1 AGBL3 C9orf40 PPP4R2 YJU2B FXYD6 TGDS CRLF3 DCP1B NDP NCF1 GPR75 ZC3H4 PKIG ARHGEF10L ZNF551 B4GALNT2 P2RX3 ABCG2 ABCA8 RDH16 UBR5 HLA-DOA LIM2 SH3BP1 ATAT1 POLR3D ALDH1L1 INKA2 NUDC TNFRSF1A RBM4B CEP85 NTN5 ZNF614 WNT1 KMT5B PSG9 AK2 CFAP410 PPP1R16B COL7A1 NPR1 STMN1 DDAH1 EID2 CC2D1A PRSS22 SLC32A1 LIMD2 ABCD2 GMPR2 DDX27 SFTPC GNB2 BTNL3 FAM13A RPRD1A BICD1 GPRASP3 NPEPL1 GLCCI1 HELZ DUSP2 ERAP2 MRPL46 MSS51 LRRC32 ZNF324 WDR44 SFPQ GPATCH1 ATAD3C HRC BUB1 CACNB3 NMRK1 APOA1 BCAS1 BAZ1B LMNB1 RGS2 BCAN DDX56 RIMKLB ZCCHC2 ODC1 ANKRD39 BSDC1 GFI1 CABIN1 PRSS50 EOGT PIAS1 BMP7 KXD1 TAF8 INPP5E TARS2 IPO9 ARNT HMG20A MSH6 FAM76B KIF1B CHRNA1 ATP1A1 MCPH1 ACADM U2AF2 GDAP1 SNCAIP FAM135A CREB1 ZNF480 GATM CALML5 GAB1 ZCCHC14 LYL1 GPR161 ASNSD1 CNOT11 ARID4B STKLD1 FABP7 ZHX2 TTC23 TOGARAM1 PRR14 IRF3 SLAMF8 MC2R STPG4 BDH2 SULT1A1 SMIM7 MTX2 MRPL4 PCGF1 AMN PTCRA C12orf42 CEP63 PLA1A SAFB2 C6orf15 ZNF569 TCAP HSP90AA1 BAHD1 ACKR3 APOF CD8B CS ATP6V0E2 ZNF106 ALPI KRTAP2-4 MYOF ERMP1 MCMBP NUP42 TH ATRNL1 AP3M1 BST2 AGXT TMEM254 NDUFB7 ZFP36 MTNAP1 ADAT3 BEGAIN TBL3 ICAM5 CDK19 MMP11 HOXC11 CHFR LPCAT3 HOXA5 PTGER2 STAMBP CD177 ETNPPL PCNX4 COMP CEP89 ASB13 NSFL1C CNIH1 BPTF ATP6V1B1 APH1A RGS6 ZNF226 IRAG2 CAPZA1 TSPOAP1 TTI2 SRSF2 SYCP2 ZSCAN16 DCX ZNF665 TM6SF1 RCL1 CHST12 INKA1 ATPAF1 PCDHA9 RAG1 ANKRD27 ZFP28 GALR3 ZNF135 SND1 TNFRSF11B BMI1 EFS CPSF2 UST JPH2 SEPHS1 MSC CAPSL CRYBG2 ANKZF1 SAA4 AGR2 DSEL CSMD2 SLC5A6 TEKT2 ARPC1A ENPEP ADRB3 IRGC IER2 CUX1 LGALS13 BCAM RIPOR3 OAS2 CTDSP2 SCRIB KRT15 SLC6A6 ASH2L AP2A2 AP2S1 DPP6 CELSR3 BUD13 BEX1 SNRNP200 CARD6 ZNF112 GJA9 F10 KATNBL1 ZNF682 CALCOCO2 RUNX1 APPL1 SLC15A3 ZNF609 STAB2 RBM15 C1RL EXOC3L1 SERPINA4 NPFF BBOF1 SERPINF2 FAM222B CCN4 ARID3A CRISP2 FZD7 SERINC3 KIF3A C22orf39 RSF1 ATXN2 HOXC8 HIKESHI HOXC10 IRF2 SQLE SLC20A1 AP3D1 BSND ERCC8 CCDC83 ST7L CASP4 AIMP1 BLM HECTD2 SPSB3 CCDC88A ZNF273 ARHGAP27 ZNF3 SLC6A2 CNTN3 UBE2S ARHGAP6 DGKE SLX4 XTBD1 SLC17A6 ZNF43 HYCC2 FBLN1 CDH9 CDK2AP1 MTR ARVCF VPS33A ETAA1 CEP72 APOL1 GPR32 EIF3K ARL5B ACSL1 FOXO1 ECPAS AFF3 SLIT2 BRD3 GP6 GGA2 PCDHGC3 TAOK3 CEND1 CCT6A GPR146 MUC4 FOXP3 RAB14 BICRAL TFEC CHD6 CCNF NOS3 ACTL8 PMS1 KLK1 KDM6B KIZ LBR MAN1A1 NOL11 MAP3K12 BTAF1 LRRC49 B4GALT6 CHMP1B URI1 AKT1 COA7 NOXRED1 NSL1 PNISR PELI1 AR SYNJ2BP ALDH3A2 A1CF MECOM CACHD1 RARG HOXA7 BRD7 TM9SF4 STARD7 FLT4 PDE6D ZNF646 PER1 CACFD1 AAR2 ASB4 DUSP9 SIX5 AP1G1 TFPI TOB1 ZNF248 QKI USP21 ETHE1 CLDN3 HTR3A KIAA0930 ZFYVE16 ZNF212 C19orf18 C14orf93 COL17A1 TSTD2 CRABP1 FPGT NEK9 PRSS21 BTBD1 HSPA13 ATXN1 ADAM2 THAP9 SPRED2 MAP3K7CL ERF MED15 TRAF4 CHST2 NEDD4L MAP2K2 SELE STC1 UBE2M C1QA CSNK2A3 PRDM5 KLHDC3 ACIN1 YTHDC2 MOBP CCDC87 BANF1 HGD C8A USP19 BUD23 TBL1XR1 PLP2 FBXO11 G6PC1 ESRRB ARMC6 CNGA3 MMP16 KLF6 CSTPP1 KRT4 ZFP36L1 CNOT2 TNRC6B CADPS2 AMHR2 INHBE HCN2 LRP6 EPN1 PRKD2 KCNG3 TMEM134 MAP3K6 OR1G1 CRYGA EHMT2 TMPRSS15 SLC12A7 CR1 CCNJ CCDC125 CLGN PRSS16 ATMIN MAP3K15 SHMT2 PRRG3 ZMIZ2 WDCP CASP3 MKRN3 GADD45A CLINT1 PXMP4 CPEB4 MAST4 ABCC5 OGFR FAM161B TMOD3 APOA2 XPO7 DMPK CELF6 DDX18 VCPKMT B3GALNT2 CCDC112 PLA2G2D LYZL6 NECAB3 ZNF10 CNPPD1 DHX29 NONO KRT81 SON RPP38 PDLIM1 LKAAEAR1 CKS2 CPAP RUNX2 IL10RA LAPTM4B AMBP TMEM168 KCNB1 FGFR1 OSR2 PAK5 ZNF667 SUGP1 GBP4 UGT8 SLC8B1 SMYD5 MDC1 GDI1 MRM2 UIMC1 MBNL3 AIM2 SUOX NLGN4X CCL24 BAZ1A CEP68 TFPI2 TSPAN13 GATA1 FGA INTS7 CDADC1 FUT2 SESN1 ATR FZR1 CDC42EP4 IFRD1 DIPK2B TTLL4 DNAAF2 CSH2 SOX15 CACTIN CSHL1 PPP1R15A BMP2 NDRG1 FNDC3B EGR1 ZNF274 CHIC1 KIAA0825 SKI JPT1 APOA5 LY6G6F ZIM2 OR56A3 PCCB MINDY3 CD84 CCNB2 AP5M1 CDH8 TOMM40 POU3F3 KPNA5 NKAPD1 KCNK1 ZNF423 TMEM177 STAT5B EDNRB SMC6 CTNNA1 ATPAF2 MAP2 CFAP74 WDR26 APBB3 TRANK1 BAG1 CRY1 IFNA8 ARHGAP15 COPB2 AHI1 HAPSTR1 CLDN14 DDX3Y DYNLT3 ASB15 P4HA2 SCT MAGEA8 MELTF RNF111 ASPM CHTOP GPATCH8 MPPED2 ISG15 CACNA1S CHD4 ANKRD2 BHLHE41 EHD2 ZNF350 BCAP29 SCARA3 PRDM10 SLC25A47 PCNP COX6B2 SLC22A7 CEBPD AURKA BABAM2 AGL MBTD1 SLC27A5 PELP1 SPRYD7 SORBS3 SLC22A1 ORC4 KIFC1 CNOT4 MAST1 FLOT1 CTPS2 ACER1 LGALS3 TECPR2 SPICE1 ARMH3 CASP1 CDSN AFF2 HOXC13 TAP2 AP3M2 HRH2 MTF1 SHOX2 FMNL1 POLG DUSP6 RNF43 TRMT61A DDX19A LRRC40 LRP1 TMEM14A DBH HOXB7 ZSCAN12 IZUMO4 E2F6 APC2 MMP15 CCDC186 SLC3A2 MEIOB CABYR SLC25A13 DLL3 INAVA MROH7 FOXN1 CEBPG CPLX3 BBS1 USPL1 B3GNT4 TACC1 GPR63 WNT7B SETMAR PCIF1 ZNF599 ZNF586 CHAMP1 ZBTB7C PSMD5 COQ9 BDKRB1 RAPGEF5 TELO2 NR1D1 DCHS1 SULF1 INPP5B CLPP MAGI1 WASF1 PDGFRB NFIX BUB3 GLRA3 TASOR2 CERT1 ARHGDIB CLIP3 POPDC1 FFAR2 BCAS3 EMP2 EIF3A GGT7 SLC2A10 GFRA4 AUP1 CD19 HOXB2 JAK2 BDP1 RNF146 HMBS MBTPS2 SOCS3 MAB21L1 C10orf88 CSNK2A1 KNG1 CCNB1IP1 DNPEP ZNF528 ZBED8L PGF RNF139 FUS MYB MST1R GPANK1 HEY1 HSPBP1 ADGRE1 KLRB1 CHPF MMRN2 PHKB STRN4 DGCR8 NEK2 PRIMPOL CCIN FETUB LARGE2 HOXA3 MAML2 LDLRAP1 MTARC2 KLHL40 GZMM TONSL ZDHHC11 NUDT3 ZNF85 HMGXB4 PURA CLEC4M ADNP PDZRN4 OFD1 SLCO4A1 ATG14 EFEMP2 NKAIN1 NEURL1 TBX4 ARHGEF17 HES2 ANKRD11 CSGALNACT2 EGFR FABP6 MMP25 ITGB5 ARRB1 COX7A2 RCC1L UCN3 C4BPA ZNF146 COG5 BOP1 SMARCA4 ABAT ALCAM TTC3 TRAIP CBX4 RAD51AP1 RB1CC1 EIF3H RAB5IF MAGEF1 GIN1 BMP15 SLC39A14 ATP5F1A KHNYN DOK5 SSUH2 CRB1 ATP1B4 RBBP8NL ARTN IQGAP1 CYB5B REDIC1 GDF15 CLASP1 FGB CHRM2 PLIN1 RPP25 NAA11 MMP13 PPP1R13B LILRB1 EIF3E SCGN CEP83 PATZ1 ITGB3 REG3A PAXX KLHL20 ZSWIM8 FOSL2 PRKRIP1 CEP152 RBM25 DDX6 CLCF1 LHFPL2 DIO2 CCDC136 CEP350 SEC31A

Column: 41419_2023_5788_MOESM3_ESM.txt--Unnamed_6
Caption: on five independent GBM expression datasets for all the human TFs [33] (Supplementary Table **S2**)  Supplementary Table S2
Genes (1001): GATA6 GRWD1 AKT2 GLIPR2 MUC16 C19orf44 SRGAP2 METTL26 CLIP3 CSNK1E CALCR ATP6V0A1 SLC2A10 PTMA ELOF1 BRDT EIF1AY NCAPD2 MECP2 KRT36 EGR3 ZMYM2 PNPT1 CCDC97 TOMM40 HOXA10 XXYLT1 THOC5 MPPED2 ESCO1 ENTPD5 C3orf52 DLX5 DONSON CCND2 MDC1 RBM6 SH2D3A MTSS2 WWC2 ZNF395 NKAIN4 ZNF10 PSMA1 ACSM2B SLC6A8 AMH CLEC16A NCF1 ELMO1 NFATC4 PAK5 MFNG TARDBP ARHGEF18 RPAP3 ZHX2 BTG2 DHX57 MCPH1 ZNF432 IGF2R CHIC1 APOC3 CAMK2G KRT15 ZNF551 BCL2L12 ALOX5AP PRDM10 LATS1 DDX27 SLC34A1 BRD7 IFITM3 BCO1 CILP RPLP1 ATG2A CRTC1 APOBEC2 HOXA1 EFNB1 MINDY3 TLX1 CASP3 CHD9 DEDD DNHD1 POLG FHIP2B ALX3 COL7A1 SYNE4 CASP1 DCAKD CNTFR MATN4 SORBS3 E2F3 UTP3 C17orf78 TANC2 CACNA1S ATP2B2 NASP ABCC5 KRTAP5-9 RBM4B SLC16A4 MLC1 ADCY9 IRAG2 TRMO CTBP2 ARHGEF15 SCAND3 AGGF1 GAB1 SOX4 CD83 NUP133 NKX2-1 MZT2A FAM217B ZMYM3 METTL17 GCDH ANKRD12 MAP3K6 DYNC1LI2 ADAMTS7 PFKFB4 ENAH CENPL ADORA2A RHOG CTU1 AIPL1 TMOD3 RIPK4 FBXL16 CWC25 PC SPRED2 TCF20 RB1CC1 TNK2 ATXN2 OBSL1 NME9 ESRP2 GLRA3 ZMAT4 DOCK10 TVP23B POLRMT DFFB DEDD2 CCDC197 PITPNM3 PLXNB2 DZIP1 LGALS3 ATP5F1B ING4 CCN4 APOH CDC73 ANKRD40 SIM2 MADD DBH F10 DDX6 BLZF1 EXD2 CCDC174 BPIFA2 ANGEL2 CFAP161 MCMBP GABBR1 ANKRD26 CSHL1 APOBEC3B ZNF8 KHK STC1 GPR4 SMARCD1 ADAMTS3 EIF3M AK1 CDH2 AXL ZNF532 STAT5B SGSM3 CDHR2 MBL2 DDIAS KAT2A MASP2 SNCAIP CLASP1 POLQ HIPK3 ARL6IP4 B3GAT1 GGT7 ZNF230 CCNA2 IRX2 CBX4 SEZ6L PLP2 ALPP ATAD3C ESPL1 SAT1 PGGHG ANXA9 RFX2 PCK1 IMPA1 LAPTM4B SERPINA4 CCDC17 COL6A1 AGO4 SMARCC2 SKI KMT5B UPB1 MAN2B2 ZNF549 EML5 DPYSL4 SNRPN LILRB1 ORC1 FGF22 AFP TM9SF4 KIF1B CDK5R1 CCM2L ARRDC5 KRTAP2-4 RIPOR2 ZNF586 CHRM4 DENND2A CDKL3 ANXA2 DCX MYOF BPTF CACNA1C DSC1 KIR2DS2 ABL1 CLGN C11orf16 LCOR VIPR1 ZNF331 MINDY2 SLC3A2 SHARPIN CACNA1D DGCR6L TNIP1 ANKRD28 CPLX3 SBNO2 CYP2U1 SOAT1 IL23A ADAMTSL5 TMEM259 TMEM243 MATCAP2 MBTD1 CCDC80 CDAN1 TPI1 KIAA1614 CDH4 TLE6 CHSY1 H2BC3 AVP OXSM GPR157 NBPF3 IL10RA HSPA12B VWF EXOSC2 MED21 TUBGCP5 CCT6A HIVEP1 HOXA9 NDUFAF4 FAM120C INTS14 ZNF667 BEX2 FOXB1 KRT34 ZNF226 IFT52 ALB RCC1L HELZ NUMB ZNF415 NYAP1 FJX1 TRAF4 HNRNPA0 CRLF3 TM2D3 FMR1NB TKTL1 HOXD10 ZNF85 DCAF16 EDNRB KRT33B ZFP37 NCLN ERBIN MAST4 BRMS1L TRAF2 UNC93A FAAH SIGLEC6 CDK4 TNNT3 FCF1 CLASP2 TUBA1A ZC4H2 MTMR9 ZNF875 ATXN7L2 ATP9A XCR1 ZNF837 ARTN CTNND1 GPX5 ZNF146 ITPK1 CCDC106 CSNK1A1 COG7 FRY SPSB3 HDAC7 ARID4B PLG ZNF235 XPO7 LRRFIP1 RESF1 EID2 TRMT1 CDK5 APOA4 ARHGAP4 KDM5B BANF1 ZNF418 TOP3B ELP4 FMO3 TSTD2 P3H1 TSPAN32 CCDC14 PIGT C14orf93 ZNF223 CDK6 PROS1 ARMC10 DDC JPH1 SEC61A2 SLX4 OSTF1 SAFB2 HEY1 DUSP8 PPFIA4 GFAP C8A NUDT11 OLIG2 GRHL2 SECTM1 DUSP5 PPP1R15A DNMBP MYO1D MAP3K12 CCDC88C VSTM4 LRIG2 C21orf58 ATP11B DTNA RPN2 SLC44A5 ANAPC4 BTNL3 PAX6 GZMH CD14 SERTAD2 OXA1L PCP4 FIBCD1 GRIA2 IL9 KCNT2 ARHGDIB SAA4 OFD1 AR TCAF2 ZNF106 CLK2 FUBP1 ZNF3 HDX TSPYL1 CCL25 GJA9 MYCN ZNF248 TRIM5 TCEANC2 ZNF43 ACR SLTM SLX4IP MTUS1 MYH13 COL1A1 DOK5 ANKRD39 CARMIL1 GOT2 KLHDC3 CDT1 UGCG POPDC3 CCNT2 NKAPD1 AHDC1 PSG4 CELSR3 TRIM48 DDX19A TFDP2 KDM4C MAGEA8 PAFAH1B1 DOCK11 CRIP3 SYN1 MMP25 PRR30 GTPBP3 INSM1 PSMA5 TNPO2 REPIN1 CUL5 DSP EIF3J MRPL52 KCNK1 MUL1 ATP2B4 HSPB6 AGER PAX3 NR1D1 BRD3 BYSL ESRRB SCN9A CMA1 ADRA1B AEBP1 TCAP ATF2 TBL3 NR5A1 GALR3 ZNF132 HOXC13 CAVIN1 MVB12B QRICH1 PHLDA1 CD1B EDA GPR161 DZANK1 GLRA1 INKA2 BRWD1 NAXE BASP1 PURA COL9A2 ART1 ACSL1 IFT88 EIF3K FN1 ZNF480 NOS1 GBE1 OARD1 FARP2 TACSTD2 LGI1 ASGR2 MAP2 PRODH2 ABCD2 ZNF287 TRPA1 CEP112 ARMC1 SNRNP70 SUN1 FAM133A ADNP ZFYVE9 IL1R1 CDX1 NCOR1 PRICKLE3 CELF3 PARG DNMT3L PLAGL1 SLC25A24 CEP85L MTREX THAP9 TPMT ZCCHC2 ATP6AP2 HLA-C CDC42BPG STAG2 SLC18A1 CPB2 MAF EN1 SOCS3 ESF1 BARX1 YAP1 ALG9 CSGALNACT2 ATIC EN2 TIMM23 DNAJA2 SLCO1B3 SLC35F2 EDN2 GYPB FA2H RCBTB2 ANP32B LMNB1 NKX2-2 TMBIM1 UBE2I MT1X HES2 SLC15A3 CBX8 CRNKL1 KLHL24 LEF1 SNTA1 NONO ABCB1 CCL16 TRIM66 MDN1 UHRF2 TLR5 GFRA4 SUGP1 MYH14 HOXB8 COX19 CEP350 DAPK2 LRP10 CYP1A1 FHL1 TOGARAM1 ZNF12 THBS1 PRKCB E2F2 BCL7C MMP16 DRC11 ARHGEF4 MSX2 BTK TERT ASB8 SIRPA UBE4B FOXO1 RALGPS1 CD34 SECISBP2 NKIRAS2 ZFHX3 MRM2 PPP4R2 ISCU RBL2 CHRND SMARCA4 CGGBP1 CORO1A ZCCHC24 CSRNP2 PER1 FAM222A SLC6A7 HAAO RRM2 CHAMP1 CYB5R2 CRMP1 SHOX2 CEBPB STEEP1 MLLT11 ATAD2B TRAF3IP2 LRP1 GATA1 ADCK5 BCL2L10 NT5DC3 BTN3A3 STON1 COL4A2 EPS15L1 HOXB5 CNTNAP1 PYCR3 HEATR6 SMC5 SLC14A2 ARMCX5 CCDC186 SERPINE2 LEAP2 KANSL2 CENPF IFNA8 CAPNS1 ODAD2 GLP1R PRR14 PGR ARL4D C22orf23 CCDC93 PYGO1 DPEP3 SLF1 MTNAP1 INTS7 ST13 TBCD ANGPT4 FAM133B G6PD FAM241A STAB2 PIERCE2 PITX3 ABHD8 ZNF518A CLCF1 TOP6BL CSF3R KLF4 MAPK14 CEBPA HOXA7 MCUB ACE2 HIGD1B XIAP EHD2 PLXNA3 UNC50 FMNL1 PIGA CCDC28A GGH GNAI1 GPATCH8 HOXA13 KRT4 DSPP PRDM9 SRSF5 CASP6 MYO7B FOS DGCR8 BRWD3 TH AMOTL2 FAM153A URI1 MICAL1 MCOLN3 CXXC1 HOXA3 STK39 ZPBP CBLB LUC7L3 SSB HOXC6 CHST10 BCORL1 CHEK1 SLC4A5 NRXN2 KLHL26 NPFF BSN PPIP5K2 AGAP3 VPS4B WDR3 SPOCK1 ACKR3 CELF1 GARIN4 JUND ALDH3B2 ZNF264 CCDC83 PGLYRP2 TASOR2 NUDC GADD45B IL12RB1 IL23R CS GTF2A1 METTL25B ID4 ADGRA2 AHSG MGAT3 RPS6KA2 CNR1 FUS WLS CCDC33 MTF1 FLII CREBBP AMMECR1 EDRF1 TAOK3 MPHOSPH9 CRABP1 C5AR1 AKAP11 CIRBP GJA3 CCZ1B AKT1 GPSM3 RPRD1A FBXL12 CHD1 CRYBA2 ECPAS BCL6 HOXB7 GNA11 CLMN ZNF552 FZD4 HCN4 TMEM147 SSX2 PRSS50 ATF6B DNAAF2 CDK17 SLC44A4 FZD2 SLAMF8 AFAP1L1 CHD7 ADAMTSL2 UBAP2 DHX58 TNFSF9 ZNF154 ZNF606 PARPBP ZNF7 LHX1 DAZ4 TNPO1 SGF29 GRIA4 ENO3 CCN1 P2RX2 SNX11 B3GALT1 SPHK1 TNFRSF1B EPM2A ATXN7L1 FXYD2 ZNF324 DDAH1 ARVCF SLC1A3 TMEM59 PRPF31 PCCB GRB7 CEP95 ERCC6 ZNF208 RPRD1B RBM22 NEDD4L IRGC MSC ARSJ GPATCH1 ABCC1 LST1 PIK3R4 LLGL1 CABP2 CNOT2 S1PR2 NEK4 NDUFS2 CACNA1I ZNF236 CAPN5 ALDH5A1 DDX21 PDE7B CAAP1 PRDM5 MBP ATP2B3 CKAP5 ZNF345 SLC30A9 G3BP1 SYNE1 CFDP1 TACR2 ZC3H12A ZBTB18 OAS2 OTULINL HOXD9 LTBP2 HLA-DMB FAM221A KIF13B GOLGA3 MAFK MTMR14 ATP2C2 ALDH3B1 SPTA1 TIMM21 KIFC1 NRDE2 CHERP UBE2K BUD31 ZNF227 GATA4 CHRNA3 BRSK2 MAGI1 CCDC122 VPS50 BBS10 POM121 PTGER2 NOL4L R3HDM2 CUX1 CNIH3 ZNF682 ARFGAP1 ANKS4B RBMS1 NTSR2 GID8 IFNB1 ZNF569 ALDOA DAGLA HMGXB4 HEYL FLRT1 GNL3 C1QL1 CLDN16 TRMT13 RAB33A KCNF1 B4GALNT4 VPS52 BMP8B PPP1R13B BST1 PTGDR DSEL GTF2I ACTR1A TIPIN TPR AGBL2 POLG2 SEC14L4 NDRG1 CTTNBP2 SEPHS1 TOR1AIP1 DPP6 PHKB CCDC82 AMOT SNRNP200 BTBD3 NKX2-5 LRP6 P2RX1 KRCC1 TFAP2B FBXO11 HGS WSB1 CIAPIN1 CUL3 CD8B TBC1D22A SPICE1 ASXL1 TWIST1 CLDN7 SETMAR ZC3H14 FAM174C TAF1 SLC9D1 MBD2 AAMDC TRAM1 PPP1R16B TMEM254 OSGEPL1

Column: 41419_2023_5788_MOESM3_ESM.txt--Unnamed_7
Caption: on five independent GBM expression datasets for all the human TFs [33] (Supplementary Table **S2**)  Supplementary Table S2
Genes (1002): ZNF181 ENPEP BLK SFRP1 MTMR3 APOA5 H1-8 MPPED2 CSPG5 DCBLD2 NPRL3 RCN2 SNRNP70 CD177 OSGEPL1 ZNF395 S1PR3 CBLC HES2 TTI2 IFRD1 PPDPFL TMPRSS3 UBN1 TOMM70 EMID1 CDK19 DOK5 GPC5 PELI1 APBA3 UGCG SCFD1 RBM4 AHCTF1 SLTM ASXL2 KIZ SLC15A3 TRAF6 FNDC8 PPIP5K2 C2orf69 IL17A TMPO AQP4 CDC14B ZSCAN12 FEV EFCAB6 HOXA3 ARHGAP21 MRPL22 ATF7IP ZNF571 CKLF FRY DCTD MAP2K2 PARK7 URI1 ZNF3 SLC35A1 PLAGL1 ADO CDH4 SUPT16H CLIC1 MDC1 FAM91A1 DLX5 ZNF451 CDK3 ZNF264 CNOT4 SATB2 GIGYF2 ARHGEF15 TNFRSF1A ATP2C2 CD1B BPTF CD300LB THAP11 PPP1R14B MGME1 MED15 OXR1 CACNA1H UBAP2 FNDC3B HNRNPF FOXG1 IFIT1B MYO3A EDN3 ARK2N IPO4 BCAM C1orf56 ATP6AP2 HOXA2 BTD GATA4 LIF AZU1 MEOX1 HCRTR1 CCL27 KLK3 CDC123 FEM1C BET1L INCENP PPP1R35 DNAAF2 IDH3B SKA2 ARMC1 RNF31 TAL1 LEMD3 C8A HMGXB4 NCOA3 BTN2A2 CRMP1 KRTAP2-4 CHD9 ZNF804A ADGRE3 EIF3J ASTN2 PDE4B DNASE1L3 DZIP1 LPAR2 SPRTN NFIX PDE9A PELO CREBZF PHKB TENT2 ATP11B CTSK APOA4 LIM2 JAK2 PUDP PTRH2 CYP11B1 ISX RNPEP RPF1 GPR63 AGO4 SUN1 KRTAP7-1 CD44 PLA1A ARID4B PRKD2 NRXN2 GRWD1 NOL4 ZNF184 MECP2 WWP2 C14orf93 ZNF419 HOXC11 GAB1 POLA1 YARS2 APOBEC2 DHX38 B4GALNT3 TEKT2 BTAF1 CREB1 TRIB1 COX10 CLCA1 HSD17B11 SH3BP1 CNOT6L SETX KDM5B ACACA EIF3G SP140 MAN1A2 PTPRG CCNC ZFYVE16 STX6 H4C5 PTPRCAP IRF9 PLG IQGAP1 NHLH1 C19orf12 COG4 TNFRSF17 ADRB3 RRAGB DUSP2 SLC25A44 DAZL XYLT2 EGR2 TPR KATNBL1 GUCD1 CARD14 ZNF85 KCTD12 GTF3C3 AKAP4 CLCN1 ZFAND3 MAP2 HIP1R CYP2C8 KIF13B ELOVL2 ANKRD13D MCPH1 ASNSD1 OR6A2 FNTB NAA15 SIRAL1 CTNND2 CSAG1 IL12RB1 KIF27 GUCY2C EFNA1 HGS BET1 TMCC1 EPGN FOXO4 MAD1L1 GATA1 SLC25A31 CRYBG2 PRL NDP TASOR2 NCOA2 BRD9 FZD3 SRRM2 ASRGL1 KIF1B ITGB8 EP300 MFAP3L CBX6 CD300C TUFM STMN1 CLDN10 ZNF248 HOXA6 CFAP298 LRRC61 SP3 CABP5 STAG2 PRDM4 CD96 CUEDC1 PRDX2 TMEM134 ZNF551 COPRS INTS11 ATP1B1 CCT3 HRH1 POLD3 GPATCH1 CYBC1 CLEC5A ACE INAVA MAGEA8 HOPX SCD DAB2IP CDKN1C THAP9 BRSK2 AIRIM PRSS22 HOXC10 CLNS1A EMX2 KLF6 GOT1 GTF2I MSH2 ITPK1 GTPBP3 GDPD1 ELN USP15 CHRNB1 CES2 GPR161 SMC2 COPB1 MAN2B2 RUNDC3B FA2H DSC1 GALC DHX9 ZNF117 ATAD3C ANKAR AGFG2 CLTB ZNF823 PTMS MICAL1 PAX1 ZNF585A APOA1 PDLIM7 AGER VPS72 TNFRSF13B DOP1A EXOSC9 PKLR SDCBP ADAMTSL2 PLSCR1 BLTP1 SLITRK2 GRB14 PER1 WDR74 GABBR1 SAP130 TTC22 DDX59 HOXC6 BPIFA3 HDAC7 WSB1 GATA6 NR2E3 TRIM17 ARID1A NTN1 MASP2 TPBG CDK4 ABO IRAG2 PRPF40A ARHGDIB HCFC2 FARSA CCDC97 METTL18 EDRF1 TMEM59 ATXN3L MST1R PGM1 PRMT3 SLC6A8 MAPKAPK3 CDK5RAP3 GFRA4 BUD13 INSL4 CD55 MSL2 CLIC4 DHX34 SLC27A5 HNF1A TUBB2B FHIP2B FOXC2 ARHGAP31 CEACAM6 ZHX2 TNFAIP3 LSM2 BCL7C ZNF20 SCN9A SRPX HLA-C FAM24A LBR MTARC2 ELF3 COL11A1 MTF2 NEUROD4 SPG7 SLC25A24 HNRNPH2 SIX1 ADAM2 BCORL1 MAST4 BORA APPBP2 C2orf42 BDKRB1 ADCYAP1 RARA CALD1 VRK3 AP1G2 GLIS3 DCST1 ZNF211 CNGA3 CASP4 DPP6 ZNF875 ACBD4 ICAM3 PTGDR2 HNRNPU FANCG BMPR2 DENND2A ALDH3B1 ZNF8 IRF4 SEMG1 PITPNC1 RRM2 FBXO17 BBC3 SLC7A7 GPATCH8 CAMTA2 TRMT13 ANXA2R SORBS3 MOGS ITGAM BAALC KRT24 SP1 DHX29 TTC3 PPP4R1 PIGP PITX3 CEP95 LIME1 PLEKHG6 CAMSAP1 HSD17B1 DLL3 FAM89B EIF4E PTP4A3 HPF1 TIAM2 DCX KDM6B EPC1 PHF20L1 SUCO PARPBP CBFA2T3 AOC2 CLN8 GNAZ CDC42EP4 STAMBP TREM1 PAFAH1B1 AIM2 FAM135A COL4A6 CHD4 SIRT2 TET2 IDH2 POLRMT SLF2 WDTC1 BICRAL EXO1 ZBTB38 GPA33 INPP5E NKAPD1 PROS1 ZSCAN32 AMIGO2 SLC25A13 KANSL2 ZNF609 ENAH ALDH3B2 SPSB3 RAPSN GJB3 KLF12 NUDT11 CNR2 FRMD6 CEBPD NCLN FBXO11 EEF2 SOX1 EPB41 FKBP11 SIM2 ZMIZ2 KRT33B GTF2IRD1 CDYL VWA3A FOXL2 TAS2R39 CCNB1IP1 ZNF135 DCP1A MMP20 DDIAS KCNJ6 PRICKLE3 RPL3L ARVCF APOH GJB1 CACNA1C B3GALT6 BHLHE22 RBMS1 SAFB2 ZNF112 ONECUT1 SLC44A4 DCLK2 KNTC1 CIMIP1 DDX19A GPNMB ZNF274 G6PC1 CWC25 APOLD1 CD320 HENMT1 ATXN2 RIPOR1 BRD2 VAV3 ANXA13 KXD1 NCOR1 ZNHIT1 BCL7B ZNF146 THNSL2 FKBP2 CEP350 DIXDC1 IRGC CTCF ZNF324 IVNS1ABP FCGR2A AFAP1L1 KDELR2 PYCR1 BRWD3 DARS1 HOXD11 UMOD LIG1 YAP1 PRR3 RNF220 FAM161B FRS3 FADS2 GRB7 CTDP1 TNFSF15 JRK ENO2 DBR1 PDE7B POLR1B PTGFR C9orf85 JUNB IRX5 GALNT4 FGA HDAC11 NBEA TCERG1 CFAP206 SLC14A2 FAM76B SLX4 DHX16 MKRN3 AGRP EPHB2 ADNP SH3GL2 AURKC RBM4B GALR3 NXPE1 INPP1 SLC32A1 ADGRA2 ZNF208 ZNF287 R3HDM4 TNPO2 TRIM5 LSR ZNF12 UGP2 SAMHD1 ATP13A2 BEX1 ETV3 WDHD1 SLC10A1 ZC3H3 KDM3B ZNF567 LATS1 KDF1 SZRD1 OMG CCDC144A NR4A1 YTHDC2 ZBTB49 ZNF43 HBEGF EHMT2 KLK12 MYL4 TH MBNL1 BCL11A GGT7 INKA2 KRT13 CMTM6 C20orf96 CLASP2 CCDC82 DLX2 CPB2 HOXD10 PMS2 USP21 DDX3Y SMG9 C17orf78 DGCR8 FAM117A GYS1 RGS12 PSD4 CD5L FOSB SPATC1L KYAT3 SLC17A9 NIFK SBNO2 LYL1 GPR137B LRRFIP1 ZNF682 PSG9 ATP6V0A1 SMIM8 MS4A12 CDCA4 EZH2 ADCY10 PAK5 C18orf54 CYP3A4 GADD45B IKZF4 IPCEF1 ZNF136 LY96 TMEM94 TNFSF18 THBD GAR1 ERH ART4 APOB ODAPH GLRA3 NEK9 DHCR7 ELF1 KIFC1 ENTREP1 MCFD2 YJU2B PPP6R3 SWSAP1 DSP VCPKMT MAP4K2 VPS52 NOS1AP DYNC1I1 PXN CNOT7 NPR3 PRPSAP1 ZFP28 CASP6 FRMPD1 NDUFAF4 TOGARAM1 MRPL54 IL20RA CMKLR1 ZFP37 RNF126 CETP CFAP20 TIE1 BAIAP2 CFI CA5A ZFYVE9 PIK3R1 TEDC1 B3GNT6 AFG2B ZMYM3 B4GALNT4 RAB14 ENTPD4 CACNG2 SNCAIP FOS DFFA MAPKAP1 KAT6A FANCM TNS2 TTYH1 AADACL4 RASSF1 P4HA2 CBLL1 TEX28 CDR2 NCBP3 DDAH1 ADGRL3 FUZ CSNK1E XPOT CCDC88B TARS2 KCTD20 OTUD3 PRR14 SSTR3 BRD3 RBM6 DHX58 UBE2H GRIA2 BHLHE23 PLS3 HOXB9 CDHR2 GPT2 CORO1B KRT15 HDHD5 SYP NDUFA5 FUS MAPK10 WDR44 SPMAP2 CABS1 CEP170 ADGRB1 CLIP3 DIDO1 TRIM28 PIAS1 AKAP6 HJV SLX4IP MYL6B SMAD5 GJA9 OGDHL MR1 SACK1A NR2F6 ASAP3 KMT5B IL1RAPL1 RFC4 ALOX5AP NUCLEOLIN DRAP1 EDNRB AP1AR IGF2BP3 C16orf54 SPACA3 SMARCA4 FARP2 OVOL2 SIX2 CIAO3 E2F2 TRMT2B MYOF AXIN1 HAUS2 PLD2 ANTXR1 HOXD13 GP6 BARX2 GPER1 CC2D1A RFX2 NECAB3 ATG4B PAPOLG HACL2 BARX1 TECPR2 MRPL4 DMPK GNAL TACC2 CRP FXYD2 CFAP410 C1orf116 OOEP ATP6V1B2 HOXA11 TECTA CACNG4 TFEC TSKS DCHS1 SLC39A14 CCR6 TBL3 RUFY1 CCDC28B EIF3E CLMB FAM110D CNTNAP1 GNAS KDM3A PKMYT1 PHF21B SLC25A37 MADCAM1 AXL SERPINA4 ABCC5 UTP3 CHST10 TGIF2 RB1CC1 AGTR1 HECTD4 NDUFB8 ZNF532 HOXB2 ZNF217 HSDL2 IQCE SLC22A7 SERPINA1 KHNYN ABCA7 CD84 TMBIM1 PSIP1 ZSCAN2 INTS6L SAFB MORC1 CEP63 ATP6V0B CDH12 PATZ1 CCNT2 CDH20 ZC4H2 BRAF MYC DOCK11 TLX1 CDC5L CACNA2D3 ZBTB6 EPPIN PRSS50 CEP89 HTR2C GUCY1A2 ATG14 MANEAL YLPM1 GNA15 BUB1B TJAP1 RIN3 WDR17 RUSC1 MZF1 F5 CXCR4 EHMT1 ARHGAP24 AMN ZNF480 ATOH7 MAPK8IP1 WAS SLC25A21 CRTC1 SOX2 CEBPA SCT HOXB7 CD9 THTPA HTR3A SLC35G2 SERPINA7 ARHGAP35 GRIK5 INTS7 LRP1 CHRNG CALCR ZNF230 NRAP SAMD4A DDX52 ITGA2 AKT2 SYNJ2 HINT1 SAMD10 STAR AHSG RAB5A STRN3 VWA7 DYNLT3 PIK3R4 ATP2B3 FLOT2 GLRX3 MSX2 RSF1 MDM4 POLI HOXD3 GAS2 IGF2BP2

Column: 41419_2023_5788_MOESM3_ESM.txt--Unnamed_8
Caption: on five independent GBM expression datasets for all the human TFs [33] (Supplementary Table **S2**)  Supplementary Table S2
Genes (1016): URI1 GTF2F1 NAIF1 MYB APOH ZNF395 PSD4 CCR6 TMEM217 NFIX INKA2 PLEKHS1 DNAJB14 NR2E1 ID4 CCT6B RBM15 JUNB NLGN4X CRAMP1 KDF1 CRTAC1 COX19 CDH18 NPAS3 RNPEP THAP11 GCM2 CBLC CDH4 AHNAK2 DOK6 CD274 CTSV BCL11B ZNF146 KYAT3 CD70 BLCAP PATZ1 ARMCX1 EFCAB3 EEF1G BCL9 EGFL7 PLEKHG6 CRX DOCK6 EXTL1 HIVEP3 CDK5RAP2 APBB3 CPAP HOXC6 ZSCAN18 BICD1 TMEM47 BMP10 TMEM208 PLCL2 RAD54L2 CHD1L MBNL3 ERLIN1 BAHCC1 SOCS3 GRB7 APOBEC3B CCNB1IP1 CAMK2G BIRC3 HMGB3 RHBDF2 TSC2 PRMT1 KCTD20 NUMB SPP1 SLC22A7 SIRPA HABP2 TST DSC3 SPAAR LCOR TECTA MPHOSPH9 C6orf118 ELN SEC61A2 WDR6 TUBGCP2 CNTFR RGS1 IRF4 CD1B HOXC5 IFFO1 MTTP ELOVL1 SETD4 RRAD ORC4 HOXD3 G6PC1 LIN37 ZFAND3 POLR3E APOOL MYT1L NOS1AP CASP8AP2 SLC15A3 DONSON CASQ1 PDCD1LG2 GAS2L3 TUBGCP3 KMT5B AGL ARHGEF11 SAFB ZDHHC24 OSGIN1 DLGAP4 CYP2E1 ELP3 CHD2 KRT4 AMMECR1L PLA1A LYPLA1 C1orf56 EPB41L4A CREB1 CLEC4M NECTIN2 CNR2 RPIA FOXO1 NTRK1 CORO7 CARMIL1 USP12 ACAD10 RAMP3 IMPG2 EGLN2 ZNF287 LXN HOXC13 MTMR9 SLC30A2 CD84 CDK17 BROX ZNF85 ALDH1A2 IZUMO4 PRSS21 CCDC69 BAX SPOCK2 ALG8 CASKIN2 JPT1 SLC27A5 FASTKD1 NEK4 FHL3 UGT8 CKS2 KLK2 TMEM184A C4BPB FCGR2A HEATR6 HDGF BICRAL BCLAF3 CXXC4 DCP1B LRRC59 KLHL24 FUOM KLHL20 ARHGEF4 RRP36 SOX1 ANKRD46 CDK13 AKT2 CDC123 TRIM33 DNAJC24 BARD1 SKIDA1 CD55 C2orf15 BSN GPATCH1 FANCM CD82 PITX2 SIRT2 HOXD11 SFPQ BCAN HCFC2 MMRN2 PITPNM1 ACR BMP7 HEY1 POMC HBEGF COL11A1 KLRC4 MEOX1 CARD14 CNPPD1 ELOB GNLY CLDN5 STRN4 GBE1 SULT1C4 TCHH PTPRCAP PLXNB2 CARS1 SCN5A PRR15L SPSB3 RGS20 FBXW2 DET1 C1QBP ZNF682 CIB1 ARAP1 CDC34 PKP3 U2AF2 ZC4H2 ZNF580 LIMS2 TGFB1I1 BRINP3 IER2 DGKE NEUROD2 ARL5A DNAH2 SMARCC2 MACROD1 H4C7 SLC25A21 CXCL12 AXL CAPN11 IL9 LHX5 CFAP91 ARHGEF15 VEGFC KRT13 MAP3K2 FKBP8 GAS1 AMBP IMPACT GUF1 ANKRD60 ZNF557 ACRV1 MAU2 TERF1 C21orf58 UBE2B IRGC FRRS1L KRTAP2-4 SH2D4A KDM5B ZC3H14 ZNF117 SRARP FHIT OARD1 KCNB1 ALKBH4 ACTR3 KCNJ5 FRY LRRTM3 ZNF383 NONO RASGRP3 MINDY3 ARHGEF6 TMEM127 SPATA2 KIFC1 ZSCAN12 STAU2 ZNF524 BGLAP GJA9 C8A ZNF787 SYN1 STAT5B CNNM2 PLIN3 CCDC185 ARID1A LRIG2 RAD50 RNF24 CDC6 HOXB6 TNPO1 ARHGAP27 NMRK2 EPHB6 ETV3 TREM1 SUGP1 TPR SH2B1 MFAP3L SMIM7 C18orf54 ATP6V1B1 PSORS1C2 DEDD GSPT2 HOXD1 ZFYVE27 BIRC5 DLX5 KLF5 CREBZF UNC93A TOGARAM1 FBXL12 BRD3 ZNF248 CCNT1 PILRA RFX2 FUT1 EPC2 FBL ATAD3C CCDC28B PROP1 CASP5 BCAM CRISPLD1 KANSL2 ZNF135 ITGAM HACE1 MECP2 EIF4EBP1 DENND1C CDX2 BICD2 TIMM13 EHMT2 VPS28 PARS2 RUNX2 KRT7 NELFE RBM12 DCLK2 ZBP1 CTNNA1 MYH3 FGF9 APOA4 ACAP3 DIPK1C INHBE PKD1 DDX20 SSX1 LILRA1 KRIT1 COL17A1 ALX4 CD8B OR2H2 NAPA PLA2G3 CIMAP1D ANKRD17 CACNB2 EOGT DTX2 KCTD15 ACO1 SLC8B1 CXCL1 RCL1 CHST7 BHLHE23 RPAP1 MSANTD4 QRICH1 FGF6 CENPC HMGCS2 CYB561D1 TIA1 PLEKHG2 CEBPE DENND6A MYNN SCG2 PMS1 UPF2 FAM219A DUSP2 RBM4B NOL4 ANKFY1 MMUT NOL10 R3HDM4 KCTD14 CREB5 SHMT2 KRT2 POLA1 RETN AMPD3 GALNT10 GP1BB PTGFR ICAM3 DNM1 BAALC SLC7A7 PDE9A FBXL4 COMT EMCN SLC3A2 KDM6B CCR10 SNX27 XPO7 CENPE EXOSC2 ZNF551 TAS2R4 APP TET2 IRF2 PRODH2 CSDE1 FAM184A NELFCD LRIF1 AKR1B10 NTRK3 ZNF224 STAT1 GAS6 WDCP RAB15 FOXK2 MTX2 ZNF324 YJU2B TSEN15 GPATCH8 FBXO46 GUCY2D DOLK CLDN3 NPRL2 BTC PRIMPOL FLII C14orf93 BPTF ARTN GPR157 IFT22 GP2 DEAF1 NKAIN1 CNTNAP5 FAM222B LAMB2 ZNF606 CRYBG2 HOXA11 NRXN2 CHD3 MAP2K2 PADI4 HK1 TOP2B EPHB1 SLC25A31 DHX9 HTR5A IGSF6 CXXC1 CD177 FAM107B DGCR8 BBS1 GAL3ST3 MYOF CFAP20 CD53 BCAS4 AGO3 H4C2 DBN1 DRAM1 DZIP3 ATN1 MYO1A RAB12 ABL1 ARID4B POLR1G CCL5 HELZ ZHX2 CTC1 BCAS3 DLX2 GEMIN6 CSNK2A1 ADO SNRNP40 PRSS50 CIB3 PTMS DDR1 GNGT1 UBALD1 HOXA10 KIF13B HPCAL4 ASPM TNFAIP6 RNF31 ASIC4 SLC17A9 ECHS1 DNAJC11 RMDN3 ZMPSTE24 ACACA ZNF638 SNW1 DBH BST1 SATB2 CLASP1 TRAF4 DCBLD2 PCYOX1L ULBP1 ZNF226 STAB2 PNLIPRP1 TBL1Y SAFB2 NCOR1 USP21 DBT INTS9 APCS NIBAN1 ZCCHC2 FBXL7 IQCB1 DSC1 VPS52 COX20 GKAP1 ZNF432 TK2 AQP1 TBX5 DIPK2B ELL2 MCL1 CDH6 ZNF3 BMPR1A EZH2 CDK2AP2 TMPRSS4 CELF4 PHF14 PAGE4 PRDM9 PHKB CDCP1 AHDC1 CTDSPL FREM1 NDRG1 AFF3 FAM53B SECISBP2 MUL1 PITX1 ADM2 BRDT KLRK1 APBA3 COMMD4 BOP1 CCL27 E2F8 CSF2RB BARX1 ASPA JAKMIP1 NXPE1 DAZAP1 TATDN2 ZNF257 ZNF184 ELL3 PXN GLRA1 KIAA1614 F2R LUC7L WWC2 CBX7 TSPYL5 ARHGAP4 BMP6 MAPK6 TTC13 MLH3 THOC5 YAP1 CD2BP2 SOX2 ITGB1 ATP2C2 EMC8 RABEP2 FNDC3B HMGA2 LBR MRPL28 ATXN7L1 PPP4R2 EGFL8 SEMA6D BTN3A3 SHOX2 GPR75 CD40 DUSP6 POLE UBE2H NEU3 DGKQ XCR1 ELF3 CAMSAP1 AKAP4 WWP2 BPIFA1 FOSB RNF135 PCOLCE2 ZNF573 TSPAN6 H3C7 COA7 MAP4 FBXO3 TNFSF15 SLC25A23 ZNF345 RPN2 CSRNP2 SIGMAR1 DOCK11 AP1M2 EIF2B1 KRCC1 FUT6 AFG2B GJB1 NCOA6 ARL2 MAGEB3 CPNE1 JUND PPIP5K2 CCDC97 GFRA4 LUM CCP110 HDGFL3 KRT12 DNPEP THAP9 NUCLEOLIN CPLX3 ATF7IP2 PRKRIP1 GTF3C4 HOXD13 TMED9 PGK1 ATXN1 BDNF FOXJ2 SHC2 ZFP37 PRKD2 IL12RB1 GALR2 GRID1 MEF2C CDADC1 CRY2 ESRRG NDP DLX3 ASGR2 NPR1 CUEDC1 LRP5 SPMAP2 MKNK2 EPHA1 CDC16 TOR1B TIMCC FXYD1 PROS1 PRPF39 AFAP1 MZF1 GGTLC1 ESPL1 ADGRB1 CPNE2 RALGAPA2 HERC2 GDNF LARP4B HUNK POLI CNOT4 CLEC14A LTBP2 CACNA1E CCDC126 ATP8B1 SLC25A36 MBD5 NELL2 RCAN3 DYNC1LI2 HOPX RPP25 EXOSC9 NMRK1 ANGPT4 AGO2 BNIP3L CACTIN TNRC6B PNISR PEG3 PLCG2 SNRNP70 SKAP2 PRDM10 CEBPD GPHN ADAM29 COMMD3 SACK1B METTL16 HELLS PCDHGC3 SAC3D1 TASOR2 RER1 GPRC5B EDEM1 TNPO2 BOD1 PARP11 CCDC9 CASP1 SLC34A3 TSG101 AKAP5 CNOT6L ZNF532 AGXT CADM4 CDHR5 PTBP3 EID2 STK10 HLA-DOA GPSM3 STPG4 HLA-C JUN FBXO9 FGF5 CTPS2 KLF12 ZNF577 RSRC2 ZNF875 CDK3 CHERP BCKDHA PROSER3 HOXA1 FXYD2 TRMT1 LAPTM4B ANKZF1 ZFP36 EFNB2 EML5 ZMYM2 DOP1A NPC2 ARVCF CCNJL ARMC1 LLGL1 FOSL2 HBP1 SERPINH1 SIX5 VPS37C CCL21 POLQ MKI67 DAPK3 ADNP ZNF480 SNX6 CHEK1 CSHL1 ARL4C SLTM LILRB5 EFEMP2 C19orf18 CALCR PDE6D SLC25A37 SLC25A38 PKMYT1 PCM1 GRIN1 PGD SCRIB AOX1 SLC12A5 ITGA1 ERH ANKRD9 RBM38 FNDC7 EXTL3 DPYD SMARCA4 IL17A FRYL SPHK1 DPM1 HSD11B2 CTNNAL1 SLC2A4RG FEZ2 NFATC4 APOD ZNF468 SOAT1 C22orf31 CST3 ZNF43 KIR3DL2 ATP6V1B2 GADD45B VRK3 ACOT11 PRRC2C CRABP1 ASCL2 PRR3 CACNG3 TSPAN31 WDR25 TH EPAS1 SNCAIP ITGB7 RBM42 DCAF7 KCNAB1 PRTN3 HMGN3 OVGP1 GUK1 ZNF701 CELA2A ZNF8 TBX4 STAMBP MAST4 NAP1L3 HES2 CRMP1 CSE1L RBPJL SLC46A3 VENTX ALOX12B SHLD1 DVL1 GRB10 MINDY2 TRA2B ART4 SERPINA1 MALT1 NOL4L CEP120 G3BP1 XTBD1 ASNS MAN2B2 IRGQ BRD8 CCBE1 CDKL3 GAREM2 PIMREG RNF19B BEX2 TOX3 DMD DDX19A CCNT2 LRRC49 SPHK2 MGAT1 TRMT13 ING3 FOXN1 KPNA5 CDC14A ZNF10 RREB1 CSNK1E PSG9 CCDC174 SLC6A2 NTMT1 FSAF1 ADCY6 FAM13A PITX3 DCAF8 ERBB2 DKK1 PRR14 VRTN LRRC75B HSPG2 HMGXB4 HOXA3 HSPBP1 TMEFF1 E2F2 YTHDF2 EREG HSPA8 ISM1 IL10RA AZU1 ADIPOR2 NPVF FOXE3 AUTS2 CLPP MEPCE GTF2E1 OGA ZNF586 CLIP3 TMED2
